Source: Rummagene, which extracts columns of genes from supplementary tables. Genes are given as human symbols even where the study used another organism, and not in the table's order.

Genes (5): HDAC6, MDM2, CDK9, MAFF, STAT3
Column: pharmaceuticals-16-00046.nxml--Target
Caption: AhR, the degradation of AhR was efficiently induced by the E3 ubiquitin ligase pVHL (**Table 4**)  Natural product targets 4–12AhRCDK9MDM2HDAC6STAT3Hemagglutinin proteinMAFF

Paper: PMC9865760
